Paper: PMC6462854
Source: Rummagene, which extracts columns of genes from supplementary tables. Genes are given as human symbols even where the study used another organism, and not in the table's order.

Column: 41388_2018_554_MOESM2_ESM.xlsx-Table_S2-Gene
Caption: Supplementary tables
Genes (17): PARP10 MX1 IFIT5 PARP9 INPP5E AKAP7 PXK LGALSL USP18 MASTL OAS3 IFI44 HSH2D IFI44L CMPK2 OAS2 CXCL10

Column: 41388_2018_554_MOESM2_ESM.xlsx-Table_S2-Unnamed_1
Caption: Supplementary tables
Genes (17): SP140L NCOA7 SP100 IFIH1 IFIT1 CLTRN RSAD2 PHF10 NMI HERC6 SP110 CXCL16 RIGI FUCA2 XAF1 ISG15 IFIT3

Column: 41388_2018_554_MOESM2_ESM.xlsx-Table_S2-Unnamed_2
Caption: Supplementary tables
Genes (17): IFI6 FAAH2 CAP2 CXCL11 OASL TRIM69 SCARA3 BEND7 CCL5 RILPL1 LIN7B IL15RA IFIT2 STAT1 TAGLN HERC5 RNF217

Column: 41388_2018_554_MOESM2_ESM.xlsx-Table_S2-Unnamed_3
Caption: Supplementary tables
Genes (15): XG CACNA2D1 GPR137C DDA1 TNFRSF1A UST MFSD2A SLCO1B3 HSD17B6 TLCD4 NID2 NCLN MFSD8 FGF2 KCTD1
